Paper: PMC5590829
Source: Rummagene, which extracts columns of genes from supplementary tables. Genes are given as human symbols even where the study used another organism, and not in the table's order.

Column: v1.xml-Table_1-HDAC_isozyme
Genes (5): HDAC1, HDAC11, HDAC2, HDAC3, HDAC8

Column: v1.xml-Table_2-HDAC_isozyme
Genes (6): HDAC10, HDAC4, HDAC5, HDAC6, HDAC7, HDAC9
